Paper: PMC9095790
Gene lists read by software from the paper's tables and supplementary files (Rummagene). Names were converted to human gene symbols, whatever the organism studied; row order is not kept.

Column: 13238_2021_Article_834.nxml--Gene_name
Caption: variations in human body mass index (BMI) (Farooqi and O'Rahilly, 2006; Locke et al., 20**1**)  Genes that function in the brain and regulate whole-body metabolismLEPRPOMCNCOA1MC4RSIM1ARNT2BDNFNTRK2CEP19ADCY3FTOMYT1LSH2B1
Genes (13): SH2B1 MC4R BDNF CEP19 POMC SIM1 LEPR NCOA1 FTO ADCY3 ARNT2 NTRK2 MYT1L
